Paper: PMC8528214
Gene lists read by software from the paper's tables and supplementary files (Rummagene). Names were converted to human gene symbols, whatever the organism studied; row order is not kept.

Column: MD-012-D1MD00187F.nxml--Unnamed_0
Caption: μM for its inhibitory activity on those nine enzymes. The results are reported in **Table 2**  Inhibition values of six MMPs, TACE and two HDACs in the presence of 100 μM 1, 0.5 μM trichostatin A and IC50 values of batimastat.40,72 Ilomastat resulted in 91 ± 4% inhibition of TACE activity at 1 μMMMP-1MMP-2MMP-3MMP-7MMP-8MMP-14TACEHDAC-3HDAC-8
Genes (6): MMP7 MMP14 MMP2 ADAM17 MMP8 MMP3
